Paper: PMC7604132
Gene lists read by software from the paper's tables and supplementary files (Rummagene). Names were converted to human gene symbols, whatever the organism studied; row order is not kept.

Column: mmc2.docx-0-Gene_symbol
Caption: genes/proteins related to the four main molecular pathways involved in this disease, such as (**Table S2**)  Table S2Differentially Expressed Genes (DEGs) from clinical and experimental datasets of SARS-CoV-2 infection and its potential role in preeclampsia
Genes (33): AGT, ANXA5, CAT, CXCL8, EDN1, F5, FLT1, FN1, HBEGF, HIF1A, HLA-C, HMOX1, IGFBP3, IL10, IL15, IL18, IL1B, IL6, ITGAM, LEPR, OLR1, PAPPA, PDE5A, PGF, PPBP, SELL, SERPINB2, THBD, TLR4, TNF, TNFRSF1B, UTS2, VWF
